Paper: PMC7787173
Source: Rummagene, which extracts columns of genes from supplementary tables. Genes are given as human symbols even where the study used another organism, and not in the table's order.

Column: fsoa-07-662-s1.docx-0-Gene
Caption: Click here for additional data file
Genes (30): YTHDF2, SPN, IL26, CD40LG, IL13, CD6, XCR1, SH2D1B, TNFRSF8, CD36, CCL19, CCR6, PAX5, CD55, IL1RAPL2, GTF3C1, CD207, CCR4, LTB, SELL, TLR9, TBX21, TARP, ATM, CXCR5, TNFSF4, CD1A, IL6R, ITK, CD79B

Column: fsoa-07-662-s1.docx-1-Gene
Caption: Click here for additional data file
Genes (168): TLR10, LILRA4, CD3E, CXCR6, LTK, SSX1, TMEFF2, IRF8, IL3, KIR3DL1, IL13, IL2, CD1C, CTCFL, CD48, CCL27, CD1A, GAGE1, LILRA1, CTSW, CD8B, TAL1, CXCR5, BTLA, IFNL2, ITGAL, LTA, SYCP1, MAGEA1, BTK, IL7, IL12RB1, XCR1, CCL26, CD6, CXCR4, IL18RAP, IL25, SLAMF1, IL21, CD3D, ANP32B, FUT7, MAVS, IFNA7, IL5RA, TLR8, TARP, IL26, POU2AF1, IL12B, EGR2, IL17B, ITK, IL22, KLRF1, PRKCE, FCER2, HLA-DRB3, NLRP3, CXCR1, CCL1, ICOS, NOD1, TNFRSF8, YTHDF2, SPACA3, FCGR2B, CASP10, CD79B, CD160, CTAG1B, CSF2RB, TNFSF8, TCF7, CCR9, EOMES, GZMM, TLR9, GTF3C1, CFP, SPN, CLEC6A, CD28, CCL15, IL11RA, SLAMF6, CD5, CDH5, MASP1, TNFSF4, AICDA, CCR4, BATF, IFNG, IRGM, FUT5, MS4A1, S100A8, HCK, BID, LILRB3, IL3RA, CTAGE1, LILRA5, IL17F, PSMB7, TBX21, IFNB1, CD14, CD37, IFNA2, IL6R, TNFRSF12A, CD36, MS4A2, AIRE, IL18, ICOSLG, CD40LG, SEMG1, JAML, MAGEC1, CCL14, CCR3, IL5, CD247, CCR7, PAX5, IL27, ZNF205, IGF2R, IL1RAPL2, OSM, CCL19, CCR6, IL4, CTSH, CR2, IGLL1, CASP3, SH2D1B, PLA2G1B, CR1, MARCO, KIR3DL3, CD22, LY9, PTGDR2, LCN2, PDCD1, CD55, NFATC2, CD1E, HLA-G, XCL2, S100A7, ROPN1, ADORA2A, IRAK4, ICAM4, CD207, TNFRSF13C, ATM, TIRAP, CLU, IFNA17, BAGE
